Paper: PMC13811016
Source: Rummagene, which extracts columns of genes from supplementary tables. Genes are given as human symbols even where the study used another organism, and not in the table's order.

Column: 13148_2026_2233_MOESM1_ESM.docx-3-Nearest_gene
Genes (5): POLR3E, VAC14, AGAP1, ARC, ABR
